Paper: PMC3099147
Gene lists read by software from the paper's tables and supplementary files (Rummagene). Names were converted to human gene symbols, whatever the organism studied; row order is not kept.

Column: v1.xml-Table_2-Electrodes
Genes (9): C3, C4A, CD1A, CD4, F3, F7, F8, SLC10A4, SLC25A5
